Paper: PMC12185508
Source: Rummagene, which extracts columns of genes from supplementary tables. Genes are given as human symbols even where the study used another organism, and not in the table's order.

Column: DataSheet1.pdf-17-CACNB2
Genes (16): APOC4, APOC1, PNP, TOMM40, MTHFD1, TET1, SLC11A2, ATF7IP, HNRNPC, APOC3, HBG2, KLF5, APOC2, MINPP1, APOE, ATF7

Column: DataSheet1.pdf-18-Unnamed_0; DataSheet1.pdf-20-Unnamed_0; DataSheet1.pdf-22-Unnamed_0
Genes (37): HSPA5, NGF, LRP2, NDUFS4, CAV1, HSPA1A, MICAL1, HSD11B1, PARP1, ADRB2, HAUS3, NRG1, ALB, FCER1G, FGF1, POU2F1, RELN, RXRA, ADAM9, TBPL1, FGF18, ARSB, PON3, COL11A1, WHRN, APOD, NAT1, GBP2, CACNB2, TLR4, LHCGR, COL25A1, MICA, SST, POMT1, TBP, FGF10

Column: DataSheet1.pdf-19-MINPP1; DataSheet1.pdf-21-MINPP1; DataSheet1.pdf-23-MINPP1
Genes (15): ATF7, APOC1, HBG2, SLC11A2, APOC4, MTHFD1, APOE, PNP, KLF5, TET1, ATF7IP, APOC2, APOC3, TOMM40, HNRNPC
